Paper: PMC8933938
Gene lists read by software from the paper's tables and supplementary files (Rummagene). Names were converted to human gene symbols, whatever the organism studied; row order is not kept.

Column: 12864_2021_Article_8268.nxml--Genes
Caption: β-actin were used as controls. The primers used for qRT-PCR are listed in Table **1**  Primer sequences of qRT-PCRPPARγFASFTOC/EBPαSREBP-1cA-FABPCYTBCOX1COX2COX3ATP6PGC1αGHRGAPDHβ-actin
Genes (10): FABP4, FAS, FTO, GAPDH, GHR, MT-ATP6, MT-CO1, MT-CO2, MT-CO3, MT-CYB
